Paper: PMC6303483
Gene lists read by software from the paper's tables and supplementary files (Rummagene). Names were converted to human gene symbols, whatever the organism studied; row order is not kept.

Column: main.nxml--Gene_symbol
Caption: hub genes. In total, 17 genes were selected as hub genes of HBV-associated ALF (**Table 5**)  17 Hub genes of HBV-associated ALFALBKNG1VEGFAC3PLGACACBIGF1F2CXCR4CCR5SYKITGB2APOBLCKPIK3CGITGA2CSF1R
Genes (17): ACACB, ALB, APOB, C3, CCR5, CSF1R, CXCR4, F2, IGF1, ITGA2, ITGB2, KNG1, LCK, PIK3CG, PLG, SYK, VEGFA
